Paper: PMC3377316
Gene lists read by software from the paper's tables and supplementary files (Rummagene). Names were converted to human gene symbols, whatever the organism studied; row order is not kept.

Column: emmm0002-0146-SD1.xls-ASSAYS-GENE_SYMBOL; emmm0002-0146-SD1.xls-MUTATIONS-GENE_SYMBOL; emmm0002-0146.nxml--Gene
Caption: most of these sites, the test can detect 120 previously described mutations (Supporting Information **Table S1**)
Genes (13): APC BRAF CTNNB1 EGFR FLT3 JAK2 KIT KRAS NOTCH1 NRAS PIK3CA PTEN TP53
